Source: Rummagene, which extracts columns of genes from supplementary tables. Genes are given as human symbols even where the study used another organism, and not in the table's order.

Genes (96): SMARCA4, DDX18, ACSL3, CLCN4, GRK6, SPOCK3, ESR1, UBXN1, ALG13, GRIA1, DAXX, RAPGEF5, HK3, IER2, TSPAN5, GOLGA2, TRIM3, LIMCH1, USP25, SEMA6A, ANK2, HDAC4, AMZ2, ATG3, CREB5, EIF4A1, TMEM243, RABGGTB, CYTH2, CNOT7, UBE4A, ZNF222, DPP8, EPHB3, PPP1R15A, CYP2W1, EPCIP, NCOA1, FBXL2, NR2F2, HMGA1, QRICH1, FUT7, PAPSS1, KBTBD4, TNIP1, ANP32E, CDH18, DOCK4, CALCR, API5, PPP6R3, DYM, MAP4K1, FUT4, HBP1, CDKN2D, LYVE1, PIK3R4, FAM149B1, DENND3, COQ7, CASP1, STK38L, NFKBIA, TNFSF8, SNX6, KCNMB3, CNOT1, SNRPN, LGALS8, NPAT, GAS2L1, PLK3, PKD1, SFRP1, TRABD, MED14, STXBP5L, CDH16, APOBEC3G, PHACTR1, MAPT, BMI1, ABCG1, BCAM, PPP1CC, NFKB2, NEFL, SLC26A6, CDK10, CUL1, AK2, HUWE1, SH3BP2, NALF2
Column: pone.0116792.s001.docx-0-Gene_symbol
Caption: meta-analysis p values. The detailed information of these 98 replicated genes is included in **S1 Table**  Genes identified in the discovery cohort (n = 73) and replicated in the replication cohort I (n = 80).1. Direction of regulation is the up- or down-regulation of a gene in the low BMD subjects.2. Comparison group indicates the total, pre- or postmenopausal subgroups, where the differential expression is detected and replicated.3. Meta-analysis p value was calculated by Fisher’s method [27,28] to combine the p values achieved in discovery cohort and replication cohort I. The genes in the table, 102 in total, are ranked by the meta-analysis p value.4. PDCD5 is ranked at 7th.5. VDAC1 is ranked at 17th (DOCX)  Click here for additional data file

Paper: PMC4319757
